Paper: PMC11555711
Source: Rummagene, which extracts columns of genes from supplementary tables. Genes are given as human symbols even where the study used another organism, and not in the table's order.

Column: BST-52-2009.nxml-Table_1-E3_ligase
Genes (7): WWP1, UBE4B, TRIM6, ZYG11B, NEDD4, TRIM22, STUB1

Column: BST-52-2009.nxml-Table_2-E3_ligase
Genes (18): ZBTB25, TRIM25, TRIM22, RNF5, UBR4, TRIM28, RNF185, TRIM59, TRIM7, TRIM13, PRPF19, MARCHF8, TRIM31, MARCHF1, RNF121, MID1, TRIM21, MARCHF2
